Paper: PMC9513239
Source: Rummagene, which extracts columns of genes from supplementary tables. Genes are given as human symbols even where the study used another organism, and not in the table's order.

Column: Table1.xlsx-Sheet1-Ensembl_Gene_ID; Table1.xlsx-Sheet1-Gene_Name
Caption: Click here for additional data file
Genes (5): LDHB NEFH NEFM SLITRK5 ZFP92
